Paper: PMC3626264
Source: Rummagene, which extracts columns of genes from supplementary tables. Genes are given as human symbols even where the study used another organism, and not in the table's order.

Column: v1.xml-Table_3-Human_Gene
Genes (11): LMNB1, SYNE1, SYNE4, TUBA1A, DCX, LMNB2, PAFAH1B1, LMNA, SUN2, SYNE2, SUN1
